Paper: PMC8093566
Gene lists read by software from the paper's tables and supplementary files (Rummagene). Names were converted to human gene symbols, whatever the organism studied; row order is not kept.

Column: Data_Sheet_1.xlsx-Sup-6-Genes
Caption: 1,008 males. A summary of the individuals can be seen in Table 1 and **Supplementary Table 1**  Click here for additional data file
Genes (5): CNR1, NAPEPLD, DAGLA, MGLL, FAAH
